Source: Rummagene, which extracts columns of genes from supplementary tables. Genes are given as human symbols even where the study used another organism, and not in the table's order.

Genes (8): ACE2, ACTB, BSG, GAPDH, IL6, RPS18, TMPRSS2, TNF
Column: fimmu-13-957224.nxml--Gene
Caption: CD147, IL-6, IL-8 and TNF-α. The sequences of the primers used are included in **Table 2**  Primer sequences used for RT-qPCRACE2TMPRSS2CD147IL-6IL8/CXCL8TNFMCP1/CCL2RANTES/CCL5IP10/CXCL10RPS18ACTBGAPDH2019-nCoV_N2

Paper: PMC9513489
